Paper: PMC4986108
Gene lists read by software from the paper's tables and supplementary files (Rummagene). Names were converted to human gene symbols, whatever the organism studied; row order is not kept.

Column: ijpr-15-023.nxml--Unnamed_0
Caption: Kinetic constants (k), release exponents (n) and determination coefﬁcients (r2) following linear regression of dissolution data of curcumin vaginal tabletsK(%hr-1)F1F2F3F4F5F6F7F8F9F10
Genes (8): F7 F2 ATP5PF F8 F5 F9 F3 F10
